Paper: PMC8812448
Source: Rummagene, which extracts columns of genes from supplementary tables. Genes are given as human symbols even where the study used another organism, and not in the table's order.

Column: RAF-20-0033.nxml--Gene_ID
Caption: Expression of the following genes (**Table 3**)  Primer sequences used for analysis of gene expressionCPT2HK1LDHAPDK1PTGS2RN18S1
Genes (5): CPT2 HK1 LDHA PDK1 PTGS2
